Paper: PMC10174733
Gene lists read by software from the paper's tables and supplementary files (Rummagene). Names were converted to human gene symbols, whatever the organism studied; row order is not kept.

Column: main.pdf-0-CTGF
Genes (16): CXCL8, TFPI, FGG, SHC1, VEGFC, LYZ, CD7, SMAD6, SIGIRR, VEGFB, PEAR1, TBX21, VEGFA, CCL15, ITGA2B, SPINT3
